Paper: PMC11842540
Source: Rummagene, which extracts columns of genes from supplementary tables. Genes are given as human symbols even where the study used another organism, and not in the table's order.

Column: 10565_2025_10004_MOESM1_ESM.docx-0-Gene
Genes (10): VPS11 VPS25 YKT6 DCTN1 DNAI1 LAMP1 GAPDH TSG101 ATG9B VAMP8
